Source: Rummagene, which extracts columns of genes from supplementary tables. Genes are given as human symbols even where the study used another organism, and not in the table's order.

Genes (575): AACS, AASS, ABCA5, ABCC10, ABCC8, ABHD16A, ABHD18, ACE2, ACOT6, ACSL5, ADAD2, ADAM8, ADAMTS20, ADAMTSL1, ADAR, ADCY9, ADGRF5, AFAP1L2, AFF1, AGPAT4, AGT, AKAP1, AKAP13, AKAP3, AKAP6, AKAP9, AKNA, ALKBH4, ALPK3, AMPD3, ANAPC1, ANKIB1, ANKRD24, ANKRD33B, ANKS3, AOPEP, APOA2, APOB, AQP3, ARAP1, ARAP3, ARHGAP17, ARHGAP30, ARHGEF10, ARHGEF10L, ARHGEF12, ARHGEF28, ARHGEF40, ARID4B, ARMC2, ASB16, ASB4, ASXL1, ASXL2, ASXL3, ATAD5, ATPAF1, AWAT2, BACH1, BCO1, BDP1, BIRC3, BOD1L1, BRD4, BRDT, BRINP1, BST1, BUB1, C10orf71, C16orf46, C1RL, C2orf69, C4BPA, C7, C8orf33, CA12, CABYR, CACNA1I, CACUL1, CALR, CARMIL2, CASS4, CATSPER4, CCDC22, CCDC42, CCN5, CCNG1, CD101, CD47, CD99L2, CDC45, CDH6, CDK5RAP1, CDK5RAP2, CENPQ, CEP104, CEP126, CEP162, CEP63, CFAP157, CFAP221, CFAP69, CFAP95, CFP, CGN, CIMIP6, CINP, CKAP2L, CLCA1, CLDN1, CLIP1, CLK2, CLRN2, CLU, CNOT12, CNTN2, COBL, COIL, COL15A1, COL16A1, COL22A1, COL24A1, COL3A1, COL4A1, COL4A4, COL4A5, COL6A6, CORO2A, CPM, CPN1, CPNE5, CPSF2, CPT1B, CRACDL, CROCC, CRYBG1, CRYL1, CSF3, CSF3R, CTBP2, CTNS, CTSH, CXCR3, CYP39A1, CYTIP, DCAF6, DCHS2, DCTN6, DDX20, DDX42, DDX60, DEMA1, DENND10, DENND5B, DGKQ, DGKZ, DHX9, DICER1, DIS3L2, DLGAP5, DMXL1, DPYS, DSC3, DSP, DYNC1I1, DYRK3, DYSF, EEF1D, EFR3B, EGFLAM, EHBP1, EIF2AK2, EIF4E1B, EIF4G1, ELL2, EPG5, EPHB6, ERAP1, ERICH3, ERN2, ESCO1, ESF1, ETV2, F8, FAM120B, FAM135A, FAM135B, FAM167A, FAM89B, FARP1, FASN, FAT4, FBF1, FCHSD1, FETUB, FMO3, FNDC9, FRAS1, FREM2, FRMD3, FSTL4, FUBP3, FYB1, FYCO1, FZD6, G6PC3, GABRE, GADD45GIP1, GAPDHS, GARNL3, GCC2, GCM1, GIPR, GK5, GLE1, GLI3, GOLGA3, GOLGB1, GOLIM4, GP2, GPATCH1, GPATCH2L, GPLD1, GPR107, GPR153, GPR84, GPRC5A, GPT, GUCY2D, GXYLT2, HAUS1, HAUS8, HDAC6, HECW1, HJURP, HMGCLL1, HSPA4, HSPBP1, HSPG2, HTR6, HTR7, IFNK, IGF2R, IGFALS, IGSF9B, IL12B, IL15RA, IL17C, ILF3, IMMP1L, IMPG1, IMPG2, INCENP, INHBC, INPP5J, INTS1, INTU, IPO4, IRX4, ITGA3, ITGA5, JADE3, JHY, KANK4, KANSL1L, KCNK10, KCNV2, KCTD19, KDM2B, KDM8, KIAA1210, KIAA1328, KIAA1671, KIAA1755, KIF17, KIF26B, KIF9, KLHL8, KMT2C, KNDC1, KRT13, KRT80, L1CAM, LACTB, LAG3, LAMA1, LAMC2, LHFPL7, LIG3, LIPA, LIPK, LMO7, LOXL2, LRRC15, LRRC4B, LRRC63, LRRC66, LYVE1, LYZL4, MADD, MAML3, MAN1A2, MANBA, MAOA, MAP3K20, MAPK8IP3, MED12L, MED13, MEGF6, MESP2, MFSD6, MGST1, MINAR1, MISO1, MKI67, MLLT1, MMAA, MMP8, MPP3, MRM2, MRNIP, MRPS2, MS4A1, MS4A2, MTCL2, MTTP, MYBBP1A, MYBL2, MYBPC1, MYBPC2, MYO15B, MYO18B, MYO1E, MYOM2, MYOM3, N4BP3, NBEAL2, NCAPD2, NCKAP5L, NCR1, NEFM, NHSL1, NID1, NIN, NLRP5, NOL11, NPAT, NPHP1, NPLOC4, NR1D2, NTN5, NUBP1, NUP210, NUP210L, NUS1, NUSAP1, OPTN, OTOL1, PACRGL, PAPOLG, PASK, PDCD6IP, PDZD2, PEX1, PEX2, PHETA2, PHRF1, PIF1, PIK3C2G, PIMREG, PIWIL2, PIWIL4, PKHD1, PKLR, PLA2G4E, PLAC8, PLB1, PLEKHG1, PLEKHG2, PLIN2, PLTP, PML, POLD1, POMGNT2, PPIP5K1, PPP1R26, PRADC1, PRAM1, PRKN, PROM2, PROSER1, PRUNE2, PSRC1, PTK2B, PTPDC1, PTPN14, PTPRF, PUS7L, PWWP3B, RABL6, RBBP8NL, RCHY1, RECQL5, RELCH, REXO4, RFTN1, RGS12, RGS22, RHBDD3, RHOBTB1, RIC8A, RIF1, RILP, RIMBP2, RNASE10, RNASEL, RNF145, RNH1, RREB1, RTL9, RUBCN, RUSC1, RWDD2B, RXYLT1, S100PBP, S1PR4, SAMD14, SAMHD1, SAXO5, SBF1, SCN10A, SCNN1A, SCNN1G, SCP2, SCYL3, SDC4, SEC16A, SELPLG, SEMA7A, SETD2, SETX, SHBG, SHOC1, SIGLEC1, SIGLEC15, SLAMF8, SLC11A1, SLC11A2, SLC15A1, SLC2A12, SLC34A2, SLC35D3, SLC36A1, SLC37A2, SLC41A1, SLC46A3, SLC4A4, SLC5A7, SLC5A8, SLC7A10, SLF1, SMARCAL1, SMC6, SMPD1, SPAG16, SPAG4, SPATA16, SPDL1, SPEG, SPINK6, SPINT1, SPRTN, SPTA1, SRBD1, SRPRA, STARD8, STK36, STOX1, SULF2, SUSD1, SUSD3, SUSD4, SUSD6, SVOPL, SYCP1, SYCP2L, SYNGR2, SYNRG, TACR3, TAF1C, TAF4B, TANC1, TBC1D25, TECPR2, TEP1, TERF1, TFAP2C, TFF2, TGFBR2, TGM3, THSD1, TIAM1, TIAM2, TIGIT, TINAGL1, TINF2, TIPE1, TMEM101, TMEM255B, TMEM71, TMEM72, TMPRSS9, TNC, TNK1, TONSL, TREM2, TRIM25, TRIM66, TRIML1, TRPV5, TSC2, TSEN2, TSHZ3, TSPOAP1, TTC17, TTC27, TTC32, TTF1, TUBGCP5, TUT7, TXLNB, TYK2, TYW3, UBAC1, UBAP2, UBR1, UBXN10, UCP2, UGGT1, UNC45A, USP28, USP42, USP5, USP6NL, VCAN, VIL1, VIT, VPS37A, WDFY1, WDR44, WDR55, WDR72, WDR91, WNK4, XRCC3, XYLT2, ZBED4, ZC3H13, ZDHHC13, ZMAT1, ZMAT3, ZMYM5, ZNF106, ZNF142, ZNF18, ZNF335, ZNF385B, ZNF394, ZNF438, ZNF445, ZNF483, ZNF541, ZNF638, ZNHIT6, ZWILCH
Column: mmc10.xlsx-Table_S9-Unnamed_19

Genes (1722): A2M, A4GNT, AARS2, ABCA12, ABCB10, ABCC8, ABHD15, ABHD16B, ABI3BP, ABRAXAS2, ACAD9, ACADS, ACAN, ACAP2, ACAP3, ACOD1, ACOT11, ACOT6, ACP3, ACR, ACSBG2, ACSF3, ACTMAP, ACTR5, ADAD1, ADAD2, ADAM2, ADAM23, ADAM32, ADAM33, ADAM8, ADAMTS1, ADAMTS14, ADAMTS4, ADAMTSL2, ADAT1, ADCK5, ADCY10, ADCYAP1R1, ADGRA2, ADGRD1, ADGRE1, ADGRF5, ADGRG2, ADGRG3, ADGRG6, ADGRL4, ADH4, ADHFE1, ADNP2, ADTRP, AEBP1, AFF2, AFF3, AFM, AGMO, AGR2, AGRN, AGXT2, AHSG, AIP, AK8, AKAP1, AKAP12, AKAP3, AKAP6, AKAP9, AKNA, ALDH18A1, ALDH3A1, ALG12, ALPK3, ALPL, AMHR2, AMPH, ANAPC1, ANGEL1, ANGEL2, ANGPTL7, ANK1, ANKLE2, ANKMY2, ANKRD24, ANKRD33B, ANKRD40, ANKRD53, ANKS1A, ANLN, ANO2, ANO6, ANPEP, AOPEP, AP1AR, APAF1, APBB1IP, APBB3, APEH, APEX2, APOB, APOH, APPL2, AQP8, AQR, AR, ARHGAP17, ARHGAP20, ARHGAP21, ARHGAP29, ARHGAP30, ARHGAP32, ARHGEF11, ARHGEF12, ARHGEF17, ARID1B, ARID3A, ARID4B, ARMC2, ARMC9, ARNT, ARSK, ART1, ART3, ART4, ARVCF, ASAP1, ASB1, ASB10, ASB14, ASB17, ASH1L, ASRGL1, ASTE1, ASXL1, ATAD2, ATAD2B, ATE1, ATF1, ATF7IP, ATF7IP2, ATG2B, ATM, ATP10B, ATP12A, ATP13A4, ATP23, ATP6AP1, ATP7A, AURKA, AUTS2, AWAT2, AXL, AZIN2, B3GALT5, B4GALNT3, B4GALT1, B4GALT4, BAG4, BAG6, BAIAP3, BAK1, BAZ1A, BCDIN3D, BCL9, BCR, BDKRB2, BDP1, BEST3, BFSP1, BICD2, BICDL1, BLTP3A, BMAL2, BMP2K, BMPER, BNC1, BOD1L1, BPI, BPIFB1, BPNT1, BPTF, BRD1, BRD10, BRICD5, BSN, BTG4, BTN1A1, BUB1, BUD13, C10orf71, C10orf90, C11orf87, C14orf39, C14orf93, C16orf46, C19orf38, C1QB, C1QBP, C1orf116, C1orf198, C1orf94, C21orf58, C2CD3, C2orf69, C2orf72, C4BPA, C5, C5orf63, C6, C8B, C8orf33, CA14, CA2, CA9, CABYR, CACNA1E, CACNG5, CACNG6, CAGE1, CALD1, CALHM1, CALHM2, CAMK4, CAMSAP1, CAMTA2, CAPN10, CAPN15, CAPN5, CARMIL2, CARNS1, CASKIN2, CASP6, CASQ2, CASS4, CATSPER4, CATSPERB, CATSPERD, CBLC, CBLIF, CBR4, CCDC112, CCDC154, CCDC175, CCDC181, CCDC184, CCDC38, CCDC40, CCDC51, CCDC63, CCDC68, CCDC73, CCDC80, CCDC86, CCDC88B, CCDC88C, CCNA1, CCP110, CCRL2, CCSER2, CD109, CD164, CD22, CD2AP, CD40, CD48, CD5, CDC25C, CDC42BPB, CDC6, CDCA2, CDCA7L, CDH1, CDH17, CDH19, CDH4, CDHR2, CDHR3, CDK5RAP2, CDON, CDR2L, CELA1, CENATAC, CENPC, CEP104, CEP126, CEP128, CEP131, CEP164, CEP290, CEP44, CEP63, CEP68, CEP70, CEP89, CFAP100, CFAP126, CFAP157, CFAP20DC, CFAP251, CFAP43, CFAP52, CFAP53, CFAP61, CFAP65, CFI, CFLAR, CFTR, CHAD, CHAF1A, CHAT, CHD1L, CHD5, CHDH, CHFR, CHID1, CHLSN, CHMP7, CHRD, CHRNB3, CKAP2L, CLCN7, CLEC4E, CLEC4F, CLGN, CLIP3, CLMN, CLPB, CLSTN1, CMBL, CMKLR1, CNDP1, CNGB1, CNKSR1, CNNM3, CNOT12, CNTNAP4, CNTRL, CNTROB, COBL, COBLL1, COG1, COL12A1, COL14A1, COL15A1, COL16A1, COL18A1, COL19A1, COL1A2, COL22A1, COL23A1, COL24A1, COL4A2, COL4A6, COL5A2, COL6A6, COL8A1, COMMD3, COPG1, CORIN, CPAP, CPB2, CPD, CPED1, CPT2, CPZ, CRAMP1, CREB3, CRH, CRLS1, CROT, CRPPA, CRTAM, CRX, CRYBG1, CRYBG2, CRYBG3, CSF1R, CSF3R, CSN2, CTSO, CTSS, CTTNBP2NL, CUBN, CWC25, CWF19L2, CYP17A1, CYP1A1, CYP24A1, CYP4V2, CYP7B1, CYREN, DAB1, DAGLB, DAP3, DARS2, DBH, DBNDD2, DCHS2, DCK, DCLK2, DCLRE1A, DCST1, DCSTAMP, DDAH1, DDIAS, DDR2, DDRGK1, DDX18, DDX20, DDX27, DDX4, DDX60, DENND10, DENND1C, DENND2A, DEPDC5, DEPDC7, DGAT1, DGKH, DGKI, DHRS1, DHX34, DHX37, DHX57, DIAPH2, DIDO1, DIPK2B, DISP2, DKK2, DLEC1, DLGAP5, DLL1, DMRT3, DMRTA1, DMXL1, DNAAF11, DNAAF5, DNAAF9, DNAI2, DNMBP, DNTTIP2, DOCK1, DOCK2, DOK1, DOP1B, DPEP1, DPH7, DQX1, DRC5, DRC7, DRC9, DRD1, DRP2, DSC2, DSC3, DSCC1, DSG3, DTHD1, DTNBP1, DUOX2, DXO, DYDC2, DYNC2I1, DYRK3, DYSF, DZIP3, E2F7, EARS2, ECHS1, ECM1, ECSIT, EDRF1, EEPD1, EFCAB5, EFCAB6, EFCAB7, EGF, EGFLAM, EHBP1L1, EHMT1, EIF2AK2, EIF2AK3, EIF2AK4, EIF2B4, EIF4EBP1, EIF5B, ELAC2, ELANE, ELF4, ELMOD1, ELN, ELP4, EME1, EMILIN1, EMILIN2, EML4, ENOX1, ENPP3, ENTREP3, EP300, EPB42, EPG5, EPHB6, EPOR, EPRS1, EPS15, EPS8L1, EPS8L3, ERAL1, ERCC6, ERCC6L, ERI2, ERICH3, ERO1A, ESCO1, ESPL1, ESYT2, ETAA1, ETNPPL, ETV2, EVC, EXO1, EXOC8, EXOSC5, F10, F5, F8, FAAP100, FABP1, FABP6, FADS2, FAM114A1, FAM117A, FAM120B, FAM124A, FAM131C, FAM135B, FAM13A, FAM151A, FAM162A, FAM184B, FAM194C, FAM20C, FAM227A, FAM227B, FAM81B, FAN1, FANCC, FANCD2, FANCE, FANCG, FARS2, FASN, FASTKD1, FASTKD2, FAT2, FBH1, FBN2, FBXO42, FBXO5, FCER1A, FCSK, FDXR, FER1L6, FEZ1, FFAR2, FGA, FGD5, FGFRL1, FH, FHOD1, FIGNL2, FLAD1, FLT1, FMOD, FNDC1, FNDC8, FOXH1, FOXO4, FREM2, FRMD4B, FRMD8, FRY, FSD2, FSHR, GAA, GAB1, GAB3, GABRE, GABRQ, GALC, GALNT6, GANC, GAREM2, GARIN3, GAS2L2, GAS6, GASK1A, GATB, GBA2, GCC2, GCK, GCNT4, GDF15, GDF9, GDPD3, GEMIN4, GEMIN5, GEMIN8, GEN1, GET1, GFAP, GFI1, GLB1L, GLE1, GLMP, GLT1D1, GLTPD2, GMEB2, GNL1, GNPAT, GNRHR, GOLGA3, GOLGA4, GOLGB1, GOLIM4, GP6, GPANK1, GPAT2, GPIHBP1, GPNMB, GPR152, GPR153, GPR17, GPR183, GPR37, GPR55, GPRC5C, GPRIN3, GPT, GRAMD1B, GRAMD1C, GRAMD2B, GRHL3, GRWD1, GSE1, GSN, GSTCD, GSX2, GTF2IRD1, GTF3C1, GTF3C3, GTF3C5, GTPBP4, GUCA1B, GUCA2B, GUCY2D, HAAO, HABP4, HADHA, HAND1, HAPLN3, HDAC6, HEATR3, HEATR9, HECW1, HEG1, HELZ, HFM1, HGFAC, HIBCH, HIVEP3, HMGCR, HMOX2, HNRNPH1, HPD, HR, HRH3, HSD17B1, HSPG2, HTR1F, HTR3B, HTR5A, HTR7, HTT, HYAL3, HYLS1, IARS1, IARS2, IBA57, IBSP, ICOS, IDO1, IFNLR1, IFT54, IGF2R, IGSF1, IHO1, IKZF1, IL12RB1, IL12RB2, IL15, IL17F, IL18R1, IL1A, IL1R1, IL1RN, IL2, IL20RA, IL20RB, IL2RB, IL33R, IL40, IL4I1, IL5RA, IL7R, IMMP1L, IMMP2L, IMPG1, IMPG2, ING5, INO80D, INPP4B, INPP5D, INSRR, INSYN2A, INSYN2B, INTS1, INTS6, INTU, IP6K3, IQCB1, IQCE, IQCN, IQGAP3, IRAG1, IRAK1, ITGA10, ITGA2, ITGA3, ITIH2, ITIH5, ITPR2, ITPRIPL1, IZUMO1, JADE1, JAK3, JAM3, JCAD, JHY, KANK4, KANSL1L, KAT6A, KATNIP, KCNA1, KCNK10, KCNK4, KCNQ3, KHK, KIAA0319L, KIAA0408, KIAA0753, KIAA1328, KIAA1614, KIAA1671, KIF11, KIF15, KIF16B, KIF17, KIF18B, KIF20B, KIF22, KIF24, KLF17, KLHDC9, KLHL22, KLK5, KMT2A, KMT2C, KMT5B, KNDC1, KNL1, KREMEN2, KRT13, KRT78, KRT80, KRT84, L3HYPDH, L3MBTL2, LACTBL1, LAG3, LAMA1, LAMA3, LAMA4, LAMB3, LAMC3, LAMP1, LARGE2, LARP1, LARS1, LATS2, LAYN, LBP, LBR, LBX2, LCMT2, LCT, LDHD, LEMD1, LETM1, LGI2, LHX4, LIG1, LIG3, LIM2, LINGO4, LINS1, LIPC, LIPT1, LLGL1, LMAN1, LMO7, LMTK2, LONP1, LPIN1, LRATD1, LRATD2, LRFN2, LRIF1, LRIG3, LRIT2, LRRC2, LRRC56, LRRC63, LRRC66, LRRC69, LRRC7, LRRC71, LRRC8B, LRRCC1, LRRK1, LRRN4, LRTM2, LSAMP, LTBP2, LTF, LURAP1, LUZP2, LYPD4, LYST, MAGI1, MAK, MAMDC4, MANBA, MANSC4, MAP1B, MAP1S, MAP7D2, MAPT, MARCO, MAST4, MAVS, MBD1, MBD4, MBNL3, MBOAT4, MCAT, MCM10, MCM3AP, MCM9, MCTP1, MDC1, MEFV, MEGF11, MEGF6, MEI1, MEP1B, MEPCE, METTL4, MFAP3, MFAP4, MGAT5B, MIB2, MICOS13, MIEF2, MIS18BP1, MITD1, MLLT11, MLXIP, MMAA, MMAB, MMS22L, MMUT, MORC3, MORN3, MOV10, MPDZ, MPI, MPO, MPP4, MRE11, MRGPRF, MRM3, MRNIP, MRPL19, MRPL21, MRPL24, MRPS23, MRPS27, MRPS30, MRPS31, MRPS34, MRTFA, MSH3, MSH4, MST1, MTARC2, MTCL1, MTHFD1L, MTMR4, MTRES1, MTSS1, MVK, MYBL1, MYCBPAP, MYLK3, MYO15B, MYO18B, MYO1D, MYO1H, MYO5C, MYOCD, MYOM1, MYOM2, MYOM3, MYOZ3, MZB1, MZF1, NAF1, NAV3, NCAPD3, NCAPH, NCF4, NCKAP5, NCR1, NEDD1, NEDD4, NEDD9, NEIL2, NEIL3, NEK1, NEMF, NES, NEXMIF, NFKB1, NFX1, NGEF, NHSL1, NID2, NINL, NKPD1, NLRC5, NLRP5, NME9, NMI, NMNAT3, NNT, NOAZFP, NOC2L, NOC4L, NOD2, NOL10, NOXRED1, NPAT, NPFFR2, NR1D2, NRDE2, NRG1, NRK, NRP2, NRROS, NSUN2, NT5E, NTN5, NUAK2, NUDT17, NUGGC, NUMA1, NUP133, NUP160, NUP205, NUP210, NUP42, NUP85, NUP98, NUSAP1, NXPE3, NYAP1, ODAD1, OFD1, OGDHL, OGFOD1, OGFRL1, OMA1, OSBP2, OSBPL8, OSMR, OVGP1, OXCT1, OXNAD1, P3H1, P3H2, P3H3, PADI2, PALB2, PALM3, PAM, PAMR1, PAN3, PAPLN, PAPOLG, PAPPA, PAPPA2, PARD3, PARP14, PARVG, PASK, PCED1A, PDCL3, PDE4DIP, PDE9A, PDK4, PDLIM5, PDS5B, PDXDC1, PDXK, PDYN, PDZD2, PELP1, PER3, PERM1, PEX1, PEX13, PEX26, PEX5, PFAS, PGCKA1, PGM3, PHACTR1, PHC1, PHEX, PHF2, PHF3, PHLDB1, PHLDB3, PHRF1, PHTF1, PIANP, PIBF1, PIGG, PIGQ, PIGR, PIGW, PIK3R5, PINK1, PITRM1, PIWIL4, PKD2, PKHD1, PKHD1L1, PKIB, PKLR, PKP3, PLA2G1B, PLA2G2E, PLA2G4A, PLA2G4D, PLA2G4F, PLAU, PLBD1, PLCD4, PLCH1, PLCXD2, PLCZ1, PLEKHB1, PLEKHG2, PLEKHH1, PLEKHS1, PLIN5, PLPP7, PLTP, PLXNB2, PLXNC1, PM20D2, PML, PMS1, PNLIP, PNPLA8, POGK, POGLUT2, POLE4, POLI, POLK, POMC, POP4, POU2AF3, PPARGC1B, PPFIA4, PPFIBP1, PPIC, PPIG, PPM1K, PPP1R13B, PPP1R16A, PPP1R26, PPP1R3A, PPP1R3F, PPP6R1, PPP6R2, PPRC1, PRAM1, PRC1, PRDM13, PRDM14, PREX1, PRIMPOL, PRKAG3, PRKCA, PRMT7, PROC, PRR14L, PRR19, PRSS53, PRSS55, PRSS8, PRUNE2, PSD3, PTCRA, PTGDR, PTGDR2, PTGFRN, PTGR1, PTH2R, PTPDC1, PTPN13, PTPN14, PTPN22, PTPRC, PTPRG, PTPRJ, PTPRQ, PTPRR, PUS3, PWWP3B, PXDN, PXK, PYCR3, PYGL, PYGM, QRICH2, QRSL1, QSER1, QSOX1, QTMAN, R3HCC1L, RAB3GAP1, RAB3GAP2, RABEP2, RABEPK, RABL6, RACGAP1, RAD18, RAD54L, RADX, RAG1, RAI14, RALGAPA2, RANBP3, RAPGEF1, RAPGEF3, RASGRP1, RASL11A, RASSF10, RASSF6, RBFA, RBM15, RBM19, RBM28, RBM33, RBM44, RBMS2, RBSN, RCC1L, RCCD1, RDH5, REC8, RECQL5, RELCH, RELL1, RELN, RELT, RENBP, RESF1, RETSAT, REV1, REXO1, REXO4, RFC1, RFFL, RFTN2, RFWD3, RGMB, RGS16, RGS3, RHBDD3, RHNO1, RIBC2, RIC3, RIF1, RIMBP2, RIPOR1, RIPOR3, RLF, RNASEL, RNF151, RNF17, RNF207, RNF6, ROBO4, RPAP1, RPGRIP1, RPP38, RPS19BP1, RRBP1, RREB1, RRP15, RRP1B, RTF2, RTL9, RUBCNL, RUSC1, RYR1, S100PBP, SACK1A, SACK1B, SACK1C, SACK1D, SACK1F, SAE1, SAMD11, SAMD4B, SAMHD1, SAXO5, SBF1, SCAP, SCGB3A2, SCML2, SCN10A, SCN4A, SCNN1G, SCYL3, SDC2, SDF2L1, SDK1, SDR42E1, SEC14L3, SEC14L5, SEC16A, SECISBP2, SELE, SELL, SEMA3B, SEMA4A, SEMA7A, SENP5, SENP6, SEPSECS, SERPINB2, SERPINB5, SERPIND1, SERPINE1, SERPINI2, SETD1B, SETX, SEZ6L, SFR1, SFTPB, SFTPD, SFXN4, SGCG, SGPP2, SGSH, SGSM1, SH3TC1, SHC3, SHLD1, SHROOM2, SHROOM3, SI, SIAE, SIAH3, SIGLEC1, SIGLEC15, SIM2, SIMC1, SIPA1L2, SKIC3, SLA2, SLAMF6, SLAMF8, SLC12A4, SLC13A2, SLC14A2, SLC15A1, SLC15A2, SLC16A14, SLC16A4, SLC16A5, SLC19A1, SLC1A5, SLC22A14, SLC22A16, SLC25A12, SLC25A24, SLC25A38, SLC25A40, SLC26A2, SLC27A6, SLC28A1, SLC2A2, SLC34A2, SLC36A2, SLC37A3, SLC38A11, SLC38A6, SLC39A12, SLC39A13, SLC39A4, SLC39A8, SLC44A4, SLC44A5, SLC45A1, SLC4A11, SLC5A10, SLC5A5, SLC5A8, SLC5A9, SLC6A19, SLC6A20, SLC75A1, SLC7A1, SLC7A11, SLC8A1, SLC9A7, SLK, SLX4, SMARCA5, SMARCAL1, SMC1B, SMCO1, SMG7, SMOC2, SMPDL3B, SNX17, SNX19, SNX31, SNX8, SNX9, SOAT1, SOAT2, SORBS1, SORCS3, SORL1, SOX9, SPACA1, SPACA3, SPAG16, SPAG17, SPARCL1, SPATA4, SPATA6, SPATA6L, SPATA7, SPATC1L, SPATS2, SPDL1, SPHK1, SPHKAP, SPICE1, SPIDR, SPMIP6, SPO11, SPOCD1, SPOCK1, SPR, SPRTN, SPTB, SRCIN1, SREBF2, SREK1, SSX2IP, ST18, ST3GAL1, ST6GALNAC4, STAM, STARD13, STARD8, STAT6, STEAP3, STIL, STIM2, STING1, STK10, STK32C, STK36, STKLD1, STMN2, STOM, STOX1, STRN, STYXL2, SUN1, SUOX, SVEP1, SVOPL, SYBU, SYCE1, SYCP1, SYCP2, SYCP2L, SYDE2, SYNE3, SYNGAP1, SYNJ2, SYNM, SYNPO2, SYNRG, SYT13, SYT16, SYT5, SYTL3, SYTL4, SYTL5, TAC1, TAC4, TAF1A, TAF1C, TAF5L, TAPBPL, TASL, TASOR, TBC1D2, TBC1D22A, TBC1D31, TBC1D9B, TBCB, TBCD, TDP2, TDRD1, TDRD12, TDRD6, TDRD9, TECPR2, TEDC1, TEKTL1, TELO2, TENM3, TENT5C, TEP1, TERB2, TERF2, TEX11, TEX14, TEX2, TEX26, TEX264, TG, TGFBR3, TGM3, THBS2, THOP1, THSD1, THSD7A, THUMPD2, TICRR, TIFAB, TINAGL1, TJP2, TKFC, TLE3, TLE6, TLR3, TLR7, TLR8, TMC4, TMC5, TMCO2, TMEM108, TMEM120B, TMEM125, TMEM130, TMEM131, TMEM132D, TMEM154, TMEM174, TMEM175, TMEM177, TMEM209, TMEM214, TMEM270, TMEM38A, TMEM38B, TMEM62, TMEM67, TMEM71, TMEM72, TMEM74B, TMEM87B, TMF1, TMPRSS15, TMPRSS9, TNFRSF11A, TNFRSF19, TNFRSF1B, TNFSF13B, TNFSF15, TNFSF8, TNN, TNNT1, TNR, TNRC18, TNRC6C, TNS3, TONSL, TOPAZ1, TOPBP1, TOR1AIP1, TOR1AIP2, TP53BP2, TP53TG5, TPD52L2, TPP1, TPR, TRAF2, TRANK1, TRAPPC11, TRAPPC12, TRAT1, TREML1, TRH, TRHDE, TRIM21, TRIM25, TRIM29, TRIM45, TRIM65, TRIM66, TRIML1, TRMT44, TROAP, TRPM4, TRPM6, TRPM8, TRPV5, TSC22D4, TSGA10IP, TSHZ2, TSLIG3C, TSPAN18, TSPAN31, TSPO, TSPOAP1, TTC12, TTC21A, TTC29, TTC3, TTC7A, TTF1, TTF2, TTLL1, TTYH2, TUBGCP3, TUBGCP6, TULP1, TUT7, TWF1, TXLNB, TYK2, UACA, UBA1, UBA7, UBAC1, UBE4A, UBXN1, UBXN10, UCHL1, UCP2, UFL1, UMODL1, UMPS, UNC45A, UNC79, UQCRB, URB1, UROC1, USHBP1, USP28, USP30, USP36, USP42, USP43, USP44, USP45, USP50, USP6NL, USPL1, UTP20, VARS2, VAX2, VCAM1, VCAN, VCL, VGLL1, VILL, VIPR2, VIT, VPS13A, VPS4B, VRK3, VSIG1, VSIG10L, VSIG2, VSIG8, VWA5B2, VWCE, VXN, WAS, WBP4, WDCP, WDHD1, WDR11, WDR18, WDR25, WDR4, WDR41, WDR46, WDR62, WDR72, WDR76, WDR90, WDR91, WFDC2, WHAMM, WHR1, WNK1, WNK2, XDH, XKRX, XRCC2, XYLT1, XYLT2, YBEY, YDJC, ZAR1L, ZBTB49, ZC3H12B, ZC3H12C, ZC3H3, ZC3HAV1, ZCCHC14, ZCCHC2, ZCCHC4, ZCCHC8, ZDHHC16, ZDHHC24, ZFAND2A, ZFAT, ZFC3H1, ZFPL1, ZFPM2, ZFYVE16, ZFYVE19, ZFYVE26, ZFYVE28, ZGLP1, ZHX3, ZMAT1, ZMAT4, ZMPSTE24, ZMYM5, ZMYND15, ZMYND19, ZNF185, ZNF219, ZNF236, ZNF263, ZNF366, ZNF395, ZNF407, ZNF408, ZNF438, ZNF446, ZNF516, ZNF541, ZNF592, ZNF638, ZNF687, ZNF711, ZNF750, ZNF777, ZNF786, ZNF791, ZNF804A, ZNF804B, ZNF831, ZNF839, ZNHIT2, ZNHIT6, ZP2, ZRANB3, ZSCAN20, ZSCAN25, ZW10
Column: mmc10.xlsx-Table_S9-Unnamed_21

Paper: PMC8980745 (part 9 of 35)
